Paper: PMC8261504 (part 82 of 183)
Source: Rummagene, which extracts columns of genes from supplementary tables. Genes are given as human symbols even where the study used another organism, and not in the table's order.

Column: ADVS-8-2101458-s013.xlsx-S_Table_8_3_GSE21032-Unnamed_443
Caption: Supporting Table 8.3  Click here for additional data file
Genes (75): ACAA2, AQP3, ARHGAP5, ATP1B2, AVPI1, BBC3, BICDL2, BRD4, C2CD5, CALCOCO2, CD302, CDCA5, CERT1, CLDN12, COL5A1, COX4I1, CTNNBIP1, DAXX, DGKE, EFEMP1, ESR1, FLYWCH2, GINS1, GRIP2, HAUS4, HERC1, IL12B, KCNQ3, KDELR1, LGR4, LYZ, MOSPD1, MPC2, MTMR3, N4BP3, NEBL, NET1, OSR2, OXTR, PCIF1, PCK2, PGPEP1, PHACTR3, PLA2G4A, PLA2R1, PLAU, POFUT1, POLDIP2, POLR1D, PSMC3IP, PTTG1, PYM1, RAB6A, RAB7A, RCBTB2, RHOBTB3, RRBP1, SERINC3, SFPQ, SLC25A40, SLC35A1, SPARC, SPINK1, SRGN, STARD7, SUSD3, TBX3, TNFRSF11B, TXNL4B, USP13, VPS13A, WDR4, ZBTB18, ZNF117, ZNF823

Column: ADVS-8-2101458-s013.xlsx-S_Table_8_3_GSE21032-Unnamed_444
Caption: Supporting Table 8.3  Click here for additional data file
Genes (76): ADAM22, ADH5, AKAP5, AKR1B10, ANAPC16, ANKRD45, AURKB, BAZ2B, BCCIP, CAMK1D, CDK5, CEMIP2, CHD5, CILP, CISD1, CNOT3, COBLL1, COX10, CSRP2, DAGLB, DFFA, DGKD, FAM110C, FXR1, GABARAPL1, GCH1, GCHFR, GSPT1, HAT1, HMGA2, HSPB1, IFNAR2, JHY, KARS1, LPL, MAPKAP1, MET, METTL13, MTMR2, MTPN, MYH10, NUF2, NUP58, P4HTM, PALLD, PFKFB4, PIEZO1, PPP1CB, PSMG4, PTGFRN, RBM4, RBM7, RILPL2, RMDN2, RNASE6, RRBP1, RTKN2, RUSC2, S1PR3, SCPEP1, SIX2, SPC25, SPRED2, SRPRA, STK26, STOML1, TAF6L, TFRC, TIAL1, TPM4, TRIM22, TTC17, URI1, VBP1, VEGFA, ZNF480

Column: ADVS-8-2101458-s013.xlsx-S_Table_8_3_GSE21032-Unnamed_445
Caption: Supporting Table 8.3  Click here for additional data file
Genes (78): AASDHPPT, ABCG2, ABHD17C, AREG, ASB13, ASCC1, ASXL2, ATOH8, ATP6V1B2, CALD1, CAV1, CCNC, CNTN1, CRADD, CTTN, CYP11B1, CYP3A5, DCLRE1C, DEGS1, DHCR24, DLGAP5, DOCK9, DRAM2, DUSP9, EPS8, FIGNL1, FZD1, GFER, GFUS, GLCCI1, GLG1, GSTZ1, H1-2, HMOX2, HOXC8, HSDL2, HSPD1, ING1, KCNK1, LRRC4C, LSM5, MAP2, MFSD8, MLH1, MORF4L1, MYNN, MZT2B, N4BP2L2, NAMPT, NBEAL2, NFIA, NRIP3, OTUD7B, PEPD, PEX19, POLB, PPRC1, PRRC2C, RABAC1, RBMX, RHOC, RIMS2, RTRAF, SMAD4, SMC2, SNPH, SSX2IP, SYK, TAF6, TBC1D15, TGFB2, TRIM22, TTC13, TTC38, UAP1L1, ULBP3, VDAC1, ZHX2

Column: ADVS-8-2101458-s013.xlsx-S_Table_8_3_GSE21032-Unnamed_446
Caption: Supporting Table 8.3  Click here for additional data file
Genes (78): ADK, ASMTL, CARMIL3, CASC3, CAVIN2, CCN1, CDKN1A, CEP350, CH25H, CHPF, CLDND1, CLN6, CXCL10, DAZ3, DNAJC1, DPY19L1, DPYSL3, DSN1, EIF4H, FAM117A, FMO3, FXN, GALC, GFRA3, GNAS, GSC, GTPBP1, HADH, HECTD3, HOPX, ICMT, IFT70A, IRS2, KLF6, KRTAP5-2, LRP12, MED21, MEX3C, MGAM, NAA50, NDUFA7, NRP1, NUDC, OXSR1, PCMT1, PDE1A, PDE5A, PIM3, PLXNA2, PMEL, PMP22, POLR1G, PPM1H, PPP1R14B, PPP2R1A, PSMD7, PTPRZ1, RBM6, RIMKLB, RNF19B, RORA, SCHIP1, SEC14L2, SEMA3F, SIRT5, SLC25A15, SLC66A3, SNAP25, SNRPD3, SPRR1A, TMA16, TMEM41B, TPP2, TRAK1, UGT8, URM1, VPS54, ZFP41

Column: ADVS-8-2101458-s013.xlsx-S_Table_8_3_GSE21032-Unnamed_447
Caption: Supporting Table 8.3  Click here for additional data file
Genes (75): ACTN1, ANKRD9, ASF1B, AUTS2, BCKDK, BDH1, BLTP3A, BLVRB, BTD, BTF3L4, CABLES1, CCDC13, CDK16, CEP89, CHCHD5, CREBBP, CXCL3, DCAKD, DENND1B, DESI1, DYNC2H1, EFCAB14, EFNA1, ERBIN, FGR, FHL2, FLI1, FOXO1, GALNT7, GAPDH, GAREM1, GNAI1, GPR85, HNRNPH3, IQGAP3, KCNAB1, KIFC2, LACTB, MDFI, MED30, MEST, MOGS, MRPL52, MTCH2, MTLN, MYO1C, NAV3, NCAPD3, NFKBIA, NMB, ODC1, PIP, PRSS8, PSMB3, PSMC1, RAD54L, RBCK1, RCN2, REG4, RGS19, RHOC, RIN2, RPP25, RYBP, SMARCA2, SRSF11, TLE1, TSPYL4, TTC9, TUBGCP4, TUFT1, UBL3, VAPB, ZCCHC7, ZRANB1

Column: ADVS-8-2101458-s013.xlsx-S_Table_8_3_GSE21032-Unnamed_448
Caption: Supporting Table 8.3  Click here for additional data file
Genes (74): ABCG1, ACTN2, ANKRD13D, ASB13, ATP6V1E1, BPGM, BZW1, CD58, CEP164, CERS5, CLDN1, CLDN10, CLVS2, CMPK2, COP1, CTNNB1, CYBC1, CYP11A1, DERA, DNAJB4, ELAVL1, FBXO6, FMNL2, FRMD4A, GSDMA, GTF2H1, HIP1R, ITM2A, JADE1, KIFC1, KIFC2, KLHDC4, LRP12, MCM10, MKRN1, MRPS18B, MT1B, MYO1E, MZT2B, NIFK, OAT, PAPPA, PARK7, PDCD4, PGCKA1, PLAUR, PLPP2, POLR2D, PPIB, PPP1R15A, PPP1R9A, PPP2R1A, PPP2R1B, PTOV1, RHOXF2, S100A1, SKAP2, SLC25A37, SLC28A2, SMOX, SOD2, STK11IP, SYNPO2L, SYT17, TCAF2, TGFBR2, TMEM9B, TOP1MT, TUBA1A, UBQLN2, UST, VPS13B, VSNL1, ZNF260

Column: ADVS-8-2101458-s013.xlsx-S_Table_8_3_GSE21032-Unnamed_449
Caption: Supporting Table 8.3  Click here for additional data file
Genes (75): ADAMTSL2, ANKRD28, AP2S1, ATP13A2, ATP6AP1, AUP1, BCAT2, BCO2, BMPR2, BRWD1, BTF3L4, CACNA1G, CEP72, COMMD8, COPS5, DEF6, DUSP6, EHMT2, EMB, EPS8, FMR1, FOXM1, FSCN1, FYN, GCLC, GLUD2, GPAT4, H3C7, HACD3, HDAC9, HYLS1, IL7, ITM2C, KLF9, LRPAP1, LYPLA1, METTL16, MIEF1, MMP16, MTMR6, NEBL, OXA1L, PABPC4L, PAPOLA, PASK, PIGP, PLEC, PRDX4, PTHLH, RAB7A, RAPGEF5, RAVER1, REV3L, RPA1, SDHAF2, SLC39A14, SMPDL3A, SOS2, SP5, SPARCL1, SPATS2L, SRSF2, STMN3, SVEP1, TBC1D9, TIMP2, TJP1, TMEM35A, TMOD4, TTK, UBA5, VKORC1, WNK1, WT1, ZNF704

Column: ADVS-8-2101458-s013.xlsx-S_Table_8_3_GSE21032-Unnamed_450
Caption: Supporting Table 8.3  Click here for additional data file
Genes (75): ACHE, ACVR1, AIF1L, ALG8, APOBEC3G, BRSK1, CACTIN, CALM1, CAVIN2, CCDC86, CENPN, CHST6, CST4, CXXC5, DAG1, DEDD, DHTKD1, EFR3B, EIF1B, EIF2S1, ENTPD6, ESR1, FANCF, FCHSD2, FERMT3, GALNT12, GDI2, GLIPR2, GLRB, GOSR2, GRHL2, HSPA12A, HYCC1, IER2, IRF2, KLC4, L1CAM, LAP3, LGALS9, LRP11, LSR, MAFK, MAP4K3, MCM8, MTHFD2, MTMR7, NAPEPLD, PBK, PDLIM4, PFN2, PLPPR2, PPA1, PPP3R1, PTMS, PYY, RANBP17, RBM28, SC5D, SHB, SLC16A1, SLC1A3, SLC25A21, SLC25A36, SLC2A3, SLCO5A1, SRF, TAGLN2, TCAF1, TMEM47, TMX1, TNFRSF25, TPGS2, TRIP6, XPO1, ZBTB16

Column: ADVS-8-2101458-s013.xlsx-S_Table_8_3_GSE21032-Unnamed_451
Caption: Supporting Table 8.3  Click here for additional data file
Genes (73): ABCA2, ACADSB, AGTR1, AHNAK2, ALG12, ANKRD12, ANO1, ANXA7, AP5Z1, AUNIP, BBC3, BMP2, BTG2, CAP1, CAVIN2, CD69, CELF1, CIDEB, CLIC4, DCTN1, DUSP9, EPHB4, EPPK1, F2RL3, FAM111A, FGF2, FKBP8, GINS1, GMPS, GPI, GSAP, ICOSLG, IMMT, IRF4, KAZALD1, KIAA0408, KLF13, KRT5, KRT79, LIG1, LTB, MCM2, MLKL, MPRIP, MTMR4, MUC13, MVK, NACC2, NUDT15, OSBPL3, PGGHG, PKN1, PMS1, POLA1, PSMD11, SDC4, SEMA3A, SERPINB4, SLC46A3, SLC4A4, SPRR1A, SPSB1, SRD5A3, SRRM1, TMC4, TMC7, TMEM255A, TNFAIP1, TNFSF10, TOMM22, TRIP10, TRPS1, VRK3

Column: ADVS-8-2101458-s013.xlsx-S_Table_8_3_GSE21032-Unnamed_452
Caption: Supporting Table 8.3  Click here for additional data file
Genes (73): AMFR, ANP32A, AP1S3, AP2A1, AP3S2, ATXN2, B3GNT4, CISD1, CMTM7, COL11A1, COQ9, DGKZ, DIO2, DOK2, DOP1A, EFNA5, FAM47C, GABRA5, GATM, GLCCI1, H2AZ2, HLA-DRA, HNRNPDL, IDI2, IER5L, IGFBP3, IL15RA, ILF3, IRF6, JUNB, KAT2B, KBTBD2, KIF23, MADD, MANEA, NKAIN3, NKX3-1, NR3C1, NR4A3, PAM, PLSCR4, PPP4C, PRPF4, PTPRB, R3HCC1L, RAB20, RAB5B, RAD21, RAPGEF1, RFX3, RNF34, RPL10, SCCPDH, SEMA3F, SERPINB2, SERTAD4, SGTB, SLC25A19, SLC29A4, SLC35E1, SLC6A15, SMOX, SS18, SSH3, STARD10, SYNJ2BP, TAPBP, TCF19, TFF3, TMEM87B, WDR83OS, ZNF846, ZXDC

Column: ADVS-8-2101458-s013.xlsx-S_Table_8_3_GSE21032-Unnamed_453
Caption: Supporting Table 8.3  Click here for additional data file
Genes (72): ABCE1, ACOX2, ALDOC, ARSD, ATP5IF1, BCAP31, BIN1, CAT, CD2, CHI3L1, CHRNA2, CIRBP, CLDN7, CLEC16A, COPS2, CTSG, DPYSL3, DUOXA2, EGLN1, EPN1, FAM81B, GALNT14, GATB, GDI2, GLIPR1, GNRH1, GRWD1, HLA-DMA, HLA-DOB, HSD17B12, HSPA5, IGF1R, IL33R, KRT19, LIMCH1, LPCAT1, MARVELD3, MYOG, NCOA6, NDRG1, NMRAL1, ORMDL3, PCGF1, PIP4K2C, PJA2, PPP1R15A, PPP4C, PRL, PRRX1, RFWD3, RHBDF2, RPS9, SF3A2, SHCBP1, SLC27A3, SLC7A7, SNAPC1, SPMIP7, SPP1, STX7, SUSD4, TBCB, TMED3, TNF, TNFRSF11B, ULBP2, URGCP, UTP6, VAPB, YPEL5, ZFAND2A, ZKSCAN1

Column: ADVS-8-2101458-s013.xlsx-S_Table_8_3_GSE21032-Unnamed_454
Caption: Supporting Table 8.3  Click here for additional data file
Genes (71): AACS, ACADSB, ADAM10, ADAMTS5, ALDH3A2, AMMECR1, ANXA2, APEX2, ARSJ, BCR, BIRC3, BTN3A2, CACNA1D, CANT1, CAPS, CD69, CDON, CDT1, CFAP20DC, CTSH, DDX28, EIF3H, EIF4G2, ESYT1, FBXO9, FN1, GRAP2, HOXA1, HYOU1, IGF2BP3, LEF1, LIMK2, MACO1, MAD1L1, MLF1, MRPL13, MTERF4, MYD88, NEMP1, NFS1, PCBD1, PPP4R2, PRF1, PRKAR1A, PRPF18, PRR13, RAB11FIP1, RBL1, RFXANK, RIMS2, ROR1, RRP1, RWDD4, SDC4, SH3RF1, SLC45A3, SLC7A6, SNX17, SRXN1, STIP1, TBXA2R, TGFBI, THOP1, TLE3, TM9SF2, TMPRSS4, TNNC1, TRIM50, TUBB4A, ULBP1, VAPA

Column: ADVS-8-2101458-s013.xlsx-S_Table_8_3_GSE21032-Unnamed_455
Caption: Supporting Table 8.3  Click here for additional data file
Genes (71): AASDHPPT, ABI2, AEBP1, AFP, ASNS, ATP13A3, B3GAT3, BCKDHB, BCL11A, BIRC5, C8orf82, CACNB4, CDC37L1, CETN3, CYB5R3, DHX58, DZIP3, ESAM, FYN, GAL, GBE1, GNA15, GPC2, HBA2, IQGAP1, IQUB, KNOP1, LASP1, LIMS1, LRAT, LRRC3, LY6G5C, MANEA, MMP10, MOCOS, MRTO4, MYADM, NRAS, NUP37, OR2V1, OSBPL1A, PDCD1LG2, PEPD, PHKA2, PLEKHF2, PPP1R3B, PRSS22, PSMC4, PSMG1, PTPN1, PTPN13, RAB25, RBP4, RDH10, RPL27A, RRBP1, SMAD2, SOX13, SPAG7, TACSTD2, TFAP2B, TMEM97, TNFAIP3, TNIP2, TOP1, TRH, UMPS, USP22, WBP4, WNT5A, ZDHHC18

Column: ADVS-8-2101458-s013.xlsx-S_Table_8_3_GSE21032-Unnamed_456
Caption: Supporting Table 8.3  Click here for additional data file
Genes (69): ABCA2, ACAT2, ARHGEF1, ATR, ATXN10, BCLAF1, C22orf15, CALM1, CALM2, CCDC163, CDK12, CDT1, CEP41, CEP70, CLCN5, CLCN6, CXCL3, DCBLD2, DMKN, DNAJC7, FAM229B, FBLN5, FOS, GALNT12, GBE1, GCSH, GMPS, GPNMB, GPR160, GSTM3, GUCD1, H2AC4, HNRNPM, IDNK, LEPROT, LSS, MBNL1, MED14, MGST2, MT1H, MTARC1, MTF2, NSD1, PHKG1, PISD, PLAU, PNPLA8, POFUT3, PTGER4, RELL1, RPL4, SAT1, SH3BGRL, SIRPA, SLC16A3, SSH1, STN1, SYTL2, TIA1, TMEM140, TMPRSS7, TRIB3, TTLL4, UBE3D, UCK2, VEGFA, WAC, WDFY1, ZNF182

Column: ADVS-8-2101458-s013.xlsx-S_Table_8_3_GSE21032-Unnamed_457
Caption: Supporting Table 8.3  Click here for additional data file
Genes (70): ALG9, ARHGAP1, ARHGEF28, ASZ1, ATXN7, BLM, C16orf46, C2CD5, CCT6A, CD2, CD55, CHPF2, CNTNAP1, COL3A1, CUL5, DBN1, ETFA, ETS2, FASLG, FUBP3, FUT9, GNG4, GSE1, HADH, HCFC1R1, HMCES, IGFBP2, IL1B, ITIH2, LIG3, MEN1, MRPS22, MSC, MTUS1, MYB, NAB2, NCOR1, NEK1, NFATC3, OLR1, PARPBP, PGK1, PGM3, PIGF, PIGL, PRPF8, PRRG4, PSMC6, RAB14, RPS4X, RPS6KA2, RTL10, SEMA4G, SERINC3, SLC27A3, SNRPD3, SPDL1, STK32A, STOM, SYPL2, TGM2, TPTE2, USP18, VGLL4, VSTM4, VTI1B, WDR43, YAF2, ZNF800, ZNF830

Column: ADVS-8-2101458-s013.xlsx-S_Table_8_3_GSE21032-Unnamed_458
Caption: Supporting Table 8.3  Click here for additional data file
Genes (71): ACSF3, ACYP1, ADARB1, ALAS1, B4GALT4, BASP1, CALM1, CALM3, CDK5, CHI3L1, CIAPIN1, CLDN17, CX3CR1, CXCR6, DCAF6, DEGS1, DGKI, DLG3, DNM1L, DPH3, EBF2, EID1, FADS3, FERMT2, FKBP11, GET3, GPBP1, HMGCR, IDH2, IL32, INHBA, KIF14, LIN7B, LRRC4, LYPD3, MAST4, MED21, MTARC2, MTCL1, NDEL1, NOL4L, PIDD1, PIGM, PINK1, PPP1R9B, PRR15, PTGER3, PUM2, RAB27B, RB1, RGS12, RIOK3, RNF138, RNPC3, ROBO1, SBF2, SELENOI, SEMA7A, SHH, SNX7, SP110, SRSF6, TBC1D24, TTC39A, TUSC3, UBE2F, UGDH, UQCC4, VDAC3, WIPF1, ZNF24

Column: ADVS-8-2101458-s013.xlsx-S_Table_8_3_GSE21032-Unnamed_459
Caption: Supporting Table 8.3  Click here for additional data file
Genes (68): AKR7A2, ANKRD11, ARG2, ATXN7, BACH1, BCL2, BST2, C1S, CABLES1, CALR, CDK7, CMIP, DYM, EIF3M, FADS2, FAM53B, FARP1, FASTKD1, GFPT1, GMFB, GNB2, ITSN1, KCTD5, KRT34, KRTAP3-3, LRRK1, LTBR, LUZP1, LYPD6, MAP3K13, MIPEP, MKS1, MYH3, NEUROG3, NUP210, PARP12, PCBP4, PPIH, PPRC1, PSMC3, PSME4, RAB43, RAB4B, RADX, RANBP1, RBM44, RBM6, RHOC, RSU1, SAT1, SCLY, SEMA6D, SHLD2, SIPA1, SLCO2A1, SRPK2, SRSF1, STAT4, SUCLA2, TMEM132D, TOMM70, TSPAN13, TSPAN17, TSPAN9, UBE2H, VDAC1, WASF2, ZNF275

Column: ADVS-8-2101458-s013.xlsx-S_Table_8_3_GSE21032-Unnamed_460
Caption: Supporting Table 8.3  Click here for additional data file
Genes (66): AK9, AMIGO2, ARHGEF26, ASAP1, ATP6V1C1, ATP8B1, BEX3, CA2, CBX2, CCN2, CD9, CGRRF1, CHEK1, CYP7B1, DDX42, DHRS7, DOLK, E2F2, ENPEP, EPB42, FBP2, FIBCD1, GABARAPL1, GALC, GAN, GPALPP1, H4C13, IL4I1, IMPA2, KDM6B, KLHL24, KLHL36, MX2, NAA15, NAV1, NEDD4, NUP98, PDXK, PER3, PGAP1, PHKG2, PIK3IP1, PLOD2, POLR1D, RABEPK, RB1CC1, RPS14, RTF2, SEC62, SETD7, SLC13A3, SLC25A44, SLC38A1, SLC41A2, SLC44A5, SLIT1, SMARCA2, SPG21, SUN3, SUPT16H, TET2, TOR2A, TUBE1, WNT6, ZBED1, ZBED5

Column: ADVS-8-2101458-s013.xlsx-S_Table_8_3_GSE21032-Unnamed_461
Caption: Supporting Table 8.3  Click here for additional data file
Genes (67): ANXA3, AP2B1, AREG, ARHGAP29, BCL7A, BEX4, BMI1, CACYBP, CARS1, CBLC, CCDC63, COL6A2, CTLA4, CWC25, DCHS1, DOCK10, DYNLL1, EDEM3, EDRF1, EIF2AK2, EPAS1, FAM241B, GCH1, HLTF, HOXA5, ITPRIP, KIF3B, KLF4, KLF6, LAMC2, MACO1, MAP3K13, MARCO, MECOM, MED23, MRPL38, MYBL1, NAB2, NCK2, NFAM1, NQO1, OGT, PAK2, PARP12, PDE4A, PDGFRA, PIDD1, PTP4A1, PTPRN2, PUM3, RGS17, RGS5, RNF32, SGIP1, SGPP1, SKAP2, SKP2, SMARCD1, TAF9, TMEM97, TPCN1, TPM4, TRIM11, TRO, TROAP, TUBA1A, WWTR1

Column: ADVS-8-2101458-s013.xlsx-S_Table_8_3_GSE21032-Unnamed_462
Caption: Supporting Table 8.3  Click here for additional data file
Genes (68): ADAMTS6, AP5M1, ASH2L, ASNS, ASPH, BAG3, BRIX1, CASKIN2, CASP3, CERK, CXCR4, EGFR, EIF3E, EIF4A2, EPPIN, FAM181B, FGA, GADD45B, GAS2L3, GNG8, GRPEL1, GSTA4, HIC1, KIF18A, KIF3A, KLF13, LDHA, LDLRAD4, LHFPL2, LSM7, LTB, LZTS2, MAGEF1, MDM2, MED17, MIF, MORC3, MUC1, NBN, PATJ, PCNP, PCNX4, PDGFRA, PEG10, PPP2CB, PSD3, PSMB8, RAB11A, RAD50, RBM34, RGS1, RIPK3, S1PR3, SALL3, SKIC2, SLC35F2, SLC68A1, SNRPF, SRP14, TAF3, TARBP1, TCAF1, TDG, TENT4A, TP53INP1, VPS35, WDFY4, ZNF839

Column: ADVS-8-2101458-s013.xlsx-S_Table_8_3_GSE21032-Unnamed_463
Caption: Supporting Table 8.3  Click here for additional data file
Genes (67): ABCE1, AGXT2, ALB, ANKH, ANP32E, ASL, BECN1, BRCA2, CANX, CD36, CD37, CDKN1C, CXCL3, DHCR7, DHX29, EMC4, EVL, FBXL18, FBXL3, GABPB1, GCLM, GLOD4, GNA15, GNS, GPR157, GPR19, HBD, HECTD4, HYAL2, JARID2, KRTAP5-9, LAMA2, LY6E, MAPK1, MED26, MTA3, NADK, NEDD4L, NLRX1, NR2C2AP, NSD2, PDGFC, PLEKHF2, PRKAG2, PSEN1, PTMA, QDPR, RAB37, RAI14, RNF40, ROCK2, RUNX3, SCRN3, SERPINH1, STAC, SYNE1, THEMIS2, TMEM164, TOMM34, TP63, TRAM2, TTC33, TUBB1, UBQLN2, ZMIZ1, ZNF346, ZNF45

Column: ADVS-8-2101458-s013.xlsx-S_Table_8_3_GSE21032-Unnamed_464
Caption: Supporting Table 8.3  Click here for additional data file
Genes (68): ABLIM1, ACOT7, ADSS1, ALKBH7, BCL2, BORCS6, CALR, CDC25C, CDON, CEBPB, CFAP47, CFAP92, CHEK1, CRISPLD2, DAD1, DCBLD1, DOCK5, ENC1, ENPP1, ERGIC1, FH, FOXO1, GDE1, GPHRB, GRB10, HSPA4L, IL15RA, INA, ITGB5, KIF23, KLF5, KRT34, LAMC2, LCAT, LSM2, LSS, MED27, NEDD4, NUDT7, NUP85, PCGF2, PDLIM2, PIGL, PPM1B, PTPN2, RASSF8, RBM19, RILP, RND1, RPF1, RPL31, SDHD, SEC24B, SERPINA3, SH3BP2, SLC29A4, SLC4A4, SPN, ST14, SULF2, SVIL, TAOK3, TAX1BP1, TCEAL1, TRAF3IP3, TTF2, TUBB2B, UBE4A

Column: ADVS-8-2101458-s013.xlsx-S_Table_8_3_GSE21032-Unnamed_465
Caption: Supporting Table 8.3  Click here for additional data file
Genes (65): ACKR3, ACP1, ARID5B, ASAH1, BCAR1, BOK, CASP9, CD14, CD9, CHCHD6, CISD3, CNOT4, CXADR, CYP2D6, DGKZ, DPH5, DUSP8, ECT2, EVX1, H2AX, ITGB5, KLHL28, LAMB3, LGALS3BP, LIG3, LPXN, M6PR, MAP2K3, MATCAP2, ME1, MECP2, MED7, MICU1, MSR1, MYOF, NAA30, NBAS, NLGN4X, NOX4, NXT2, OCA2, OR4N4, PHF7, PKN2, PLXND1, POLI, PSAP, PSMA6, PSMB9, PTK2B, PURA, RAMP2, RARB, RBL1, RFC5, RFXAP, SAMD1, SH3BP5, SIVA1, SNRPA1, SREBF2, ST8SIA2, STK3, VASN, ZNF302

Column: ADVS-8-2101458-s013.xlsx-S_Table_8_3_GSE21032-Unnamed_466
Caption: Supporting Table 8.3  Click here for additional data file
Genes (64): ABCA1, ADA, ADAR, AKT1S1, BCL2, BIN1, BYSL, CANX, CBR3, CBX5, CD47, CITED2, CLIC3, COMT, CPSF6, CRYZ, CYSTM1, DNAJB2, ECM1, EHBP1, EIF4G1, FBXO9, GAB1, GGPS1, GTPBP1, H1-0, H2AC18, HAT1, HERC5, INSM1, JAZF1, KCTD14, KIR2DL2, KPNB1, LDLR, LYRM2, MAPK14, MBOAT7, MYBBP1A, MYCN, NAP1L2, NDN, NDUFB8, NIT1, NOCT, OR4N5, PARPBP, PCLAF, PKIA, PLD3, PLPP3, PLS3, PRMT6, PTPN6, RPL28, RSPO1, S100A10, SDHA, SOCS6, SPPL2B, VGLL1, WBP11, WRN, ZNF641

Column: ADVS-8-2101458-s013.xlsx-S_Table_8_3_GSE21032-Unnamed_467
Caption: Supporting Table 8.3  Click here for additional data file
Genes (64): ACADSB, ACY1, AIPL1, ALDH2, ALDH7A1, ANKLE2, ANKMY2, ANPEP, ATXN2L, CARD10, CARD11, CD4, CD48, CDKN1C, CETN3, DDOST, DDX18, DHX30, EGLN1, EPS15, EXOC5, FAM120C, FAM163A, FBN3, FDPS, FGFBP1, GRAMD2B, GTF3C6, IRS1, LCE2B, LIN54, LPGAT1, MAGEA1, MAK16, MANF, MFSD12, MORF4L2, MS4A6A, NDUFA5, NKG7, NRP2, NUAK1, OTUD4, PCYT1B, PHF21B, PINK1, PLXNA2, PPID, PRPF4, PSRC1, RECK, RRM2, SDAD1, SEC24D, SHMT1, TMEM248, TULP4, USP11, WDR38, WDR82, XPO1, ZBTB47, ZDHHC6, ZMYND8

Column: ADVS-8-2101458-s013.xlsx-S_Table_8_3_GSE21032-Unnamed_468
Caption: Supporting Table 8.3  Click here for additional data file
Genes (62): ADAMTS7, API5, ARHGAP5, ARHGEF37, AURKB, C1D, CAPNS1, CEP120, CLIC5, COL14A1, CXCL14, DCTN5, DNAAF1, DOHH, DST, ETFA, FAM110A, GFRA2, GJB3, GNA14, GOLGA4, GPRC5B, HAUS4, IGF2BP3, IRX4, ITPR2, KCTD20, KIAA0513, LGI1, LYN, MAN2B1, MED20, MSRB1, NANOS2, NDUFAB1, NDUFB8, NFIA, OIP5, P4HA1, PCYT1B, PEG3, PICALM, PITRM1, POLR2L, PPP1R16B, PSMC3IP, RARS1, RCE1, RFLNB, RHOBTB3, RTN4R, SCARA3, SLC32A1, SOX9, SSR3, ST3GAL4, STIM1, TAF15, TBL1X, TGFB1I1, TOP2B, TPD52

Column: ADVS-8-2101458-s013.xlsx-S_Table_8_3_GSE21032-Unnamed_469
Caption: Supporting Table 8.3  Click here for additional data file
Genes (63): ACSL6, ACTN4, ACTR10, APOA2, APOLD1, ATXN1L, B4GALT5, CASK, CASP9, CD36, CD58, CDK5RAP2, CETN3, CFI, CLIP1, CLN8, COL9A1, COPS7B, CUL3, CXCR2, CYLD, ENDOG, ESPL1, ETAA1, FCHSD2, GNG12, GRN, H2BC15, H3C4, HPCAL1, KIFAP3, KLHDC8A, LONP2, LXN, MAP4K4, MARCKS, MATR3, METTL3, NFKBIA, PPIL2, PRRX1, RAPH1, REL, RFK, RPS6KA3, SALL2, SCAMP1, SLC2A3, SLC7A8, SLCO4A1, SLPI, SPCS3, SSR4, SULF1, SUPV3L1, TAOK3, TCEA2, TGOLN2, TUBG2, UBQLN2, VCAN, VDAC2, ZFP36

Column: ADVS-8-2101458-s013.xlsx-S_Table_8_3_GSE21032-Unnamed_470
Caption: Supporting Table 8.3  Click here for additional data file
Genes (61): ACYP1, ADAM33, ARLN, ARMCX1, AVPI1, B3GALT2, B3GNT5, C6orf62, CCNA1, CD63, CKLF, COLGALT1, CRIPTO, CUL2, DAPK3, DRAM1, FGFR3, FNDC1, FRAS1, GALR2, GEMIN7, GIMAP1, GLYAT, HLA-E, HMGA1, IFTAP, IRX4, KIF20A, LEPROTL1, MATN2, MPC1, MPHOSPH9, NXPE4, PATL1, PCDH7, PGS1, PHTF2, PKD2, PNISR, POLR2F, PPIH, PTOV1, RAB21, RPL18, RPS6KA2, SGMS2, SH3D19, SLC6A9, SRGAP3, TAF15, TF, TGIF2, TMEM158, TMEM50B, TRAK1, TUB, USP14, VCP, VCPIP1, WDR17, ZNF76

Column: ADVS-8-2101458-s013.xlsx-S_Table_8_3_GSE21032-Unnamed_471
Caption: Supporting Table 8.3  Click here for additional data file
Genes (60): AGBL3, AMOT, ATF2, ATF6, ATMIN, ATP2A2, BCAM, CALR, CAMK2G, CCNDBP1, CEBPB, CUL1, DAPL1, DNM1, DOCK4, EIF4G1, GAL, GIPC2, GMPS, GPR137B, GPR161, GRB14, HADH, HHAT, HNRNPA1, IL10RA, ITM2B, KLF6, MB, MBNL1, MDFIC, MPC1, MT2A, MTF2, NKX6-2, NMU, OSR2, PCSK5, PDLIM1, PHLPP2, PKD2, PLA2G4A, PLPBP, PMM1, PRDM1, PSME2, PTGER4, PTP4A1, RAB8A, SCARB1, SRSF11, STON2, TAF3, TMEM44, TUBB6, UNC50, XIAP, ZC3H4, ZFYVE26, ZNF92

Column: ADVS-8-2101458-s013.xlsx-S_Table_8_3_GSE21032-Unnamed_472
Caption: Supporting Table 8.3  Click here for additional data file
Genes (58): ADGRF5, APOBEC1, AR, ARMH3, ASNS, ATF2, ATP1B3, BIRC3, CALM1, CD55, CHKA, CLDN3, CNPY2, CTBP2, CTSV, ELL2, EMB, FABP4, FBXL13, FMNL1, FOXP1, GAL3ST1, GLS, GNG11, GPR83, GRHL1, HNRNPD, IGFBP3, INTS9, KIF2B, KNSTRN, KXD1, LSR, MFN2, MICAL2, MRPS30, MTF2, PAX3, PHGDH, PIGO, PMP22, PNKP, PSMA1, SALL4, SBSPON, SERPINB2, SF1, SMYD3, SPG7, STARD10, TIMCC, TMX4, TTC9C, UBE3A, USP2, WDR45, WNK1, ZRANB3

Column: ADVS-8-2101458-s013.xlsx-S_Table_8_3_GSE21032-Unnamed_473
Caption: Supporting Table 8.3  Click here for additional data file
Genes (59): ABCA1, AKR1C4, ARMC6, ATIC, ATP13A3, B3GNT9, BAZ1B, CEMIP2, CTNNA1, DDX25, DUS1L, DYRK1A, EED, EXOSC7, FGF4, GNE, GNG12, HCAR3, HDDC2, HGF, HSPA5, IGSF5, ITGAL, KIF4A, KRR1, MACF1, NEDD4L, NMT2, NUDT21, OTUD3, PDCD1, PDSS1, PIP, POU4F3, POU5F1B, PPP4R2, PRSS1, PWP1, RAB2A, RET, SCN1B, SFPQ, SIRT3, SLC14A1, SLC22A4, SLC41A1, SMAD5, SPRR1A, SPTBN2, SPTLC2, TP53AIP1, TRIB2, TRIM63, TYROBP, UGP2, UQCRC1, UQCRFS1, WDR1, ZSWIM1

Column: ADVS-8-2101458-s013.xlsx-S_Table_8_3_GSE21032-Unnamed_474
Caption: Supporting Table 8.3  Click here for additional data file
Genes (58): ACADVL, ALAS1, ARL2, CDC42, CXCL16, CYB5R1, EDN1, EEF1D, ENDOG, EPN3, FILIP1L, FKBP14, FREM2, GABRG1, GGTA1, GJA1, H2AZ2, HDAC7, HPS1, IFNGR2, KDM6A, LRRC59, MACF1, MAP4, MRPS28, MYC, NDUFAB1, NELL2, NOLC1, OASL, PARM1, PDXK, PFN2, PRIMPOL, PRSS3, RCBTB1, RDM1, RPRM, SAMD10, SH3RF3, SIGLEC5, SKP1, SLC40A1, SLC44A1, SORBS1, SPSB2, STK26, TCAF1, TCOF1, TECR, TKT, TTF2, TUBA1C, UBA7, UBE2W, USP10, ZC3H12C, ZSWIM7

Column: ADVS-8-2101458-s013.xlsx-S_Table_8_3_GSE21032-Unnamed_475
Caption: Supporting Table 8.3  Click here for additional data file
Genes (58): ACBD3, ALDH3A2, ALG10, APEH, ATP5PF, BMERB1, CDC25A, CDCA7L, CITED4, CPNE7, CREB3L2, CYFIP2, DEAF1, DENND5A, DHRS7, DNAJC22, EPHA2, GLS, HAUS8, HID1, HIVEP2, HSPBAP1, HTN1, IER5L, LAMC1, LARP4B, LEPR, MAPK10, MARS2, MDFI, MGAT4A, MTPAP, NDRG1, NDUFB5, NR1D1, NUDT14, OGN, ORAI1, P2RY10, PEPD, PGD, PIF1, PSCA, PSMB8, RAB44, RCN2, S100A13, SAC3D1, SAXO2, SERBP1, SHCBP1L, SHOC2, SLC25A36, SMG7, ST7, TIMP2, ZMYND8, ZNF207

Column: ADVS-8-2101458-s013.xlsx-S_Table_8_3_GSE21032-Unnamed_476
Caption: Supporting Table 8.3  Click here for additional data file
Genes (54): ALG2, ARMC6, BCAP29, CAPN15, CCDC137, CD83, CKAP5, CLOCK, CRB3, CXCL2, CYP46A1, EIF4EBP2, FBXL14, FBXO45, FECH, FKBP5, FLOT1, GALK1, GRINA, IFT25, IRAK1, KCTD9, MAP3K8, MGARP, MGAT5, MLPH, MRPL23, NKTR, OSTM1, PDP1, PIK3R3, PIP5K1B, PLBD1, PNN, PPA2, PPP1R14B, PRPS2, PSMC6, PTPN14, RAB1A, RBPMS, RXRA, SGPP2, SLC25A43, SMAD5, SOX11, SP3, STAU1, SYCE2, TK1, TSC22D3, TTC34, VCAM1, YWHAH

Column: ADVS-8-2101458-s013.xlsx-S_Table_8_3_GSE21032-Unnamed_477
Caption: Supporting Table 8.3  Click here for additional data file
Genes (57): ACACA, ATP11B, ATP8B2, CD83, CDH16, CHRNB1, CLIC1, CLK1, COTL1, COX7A2, CRCT1, CSGALNACT2, CYP4F11, DAPK1, DGCR2, DLST, DUSP4, E2F3, ERP29, F2R, FAM162A, FERMT3, FGFR1, FOXO3, GADD45G, GOLPH3, HASPIN, IER3, IKBKG, IRF7, ITGBL1, KIZ, LY86, MCOLN2, MKI67, NCOR1, NDFIP1, NDUFA9, NOP16, OCIAD2, PERP, PLEKHS1, PLSCR1, PORCN, PPTC7, RHOBTB1, RPP14, RSPH9, SLC25A12, SLC30A7, SNRNP70, SRP14, ST3GAL1, STAMBPL1, SVIP, TM2D1, XRN1

Column: ADVS-8-2101458-s013.xlsx-S_Table_8_3_GSE21032-Unnamed_478
Caption: Supporting Table 8.3  Click here for additional data file
Genes (56): AKIRIN2, APOOL, AREL1, ATG9A, AVPR1A, C8orf34, CBR3, CCDC77, CCNC, CFAP119, CTPS1, DGUOK, DHH, DLK1, EHD3, EIF3A, EIF5A, EIF6, ESS2, EXTL3, FAM216A, FBLN1, FKBP8, HGH1, HLTF, HUWE1, IFITM1, IPO8, LYNX1, MID2, MYO5B, NCOR2, NDUFB11, NECAP2, OLFM1, PEF1, PEX6, PGK1, PJA2, PKP2, PNO1, POGLUT2, PRUNE1, RAP2C, RIN2, RNF19A, RO60, RPS25, RTN2, SERTM1, SGTA, SNAI2, STAU1, TBC1D30, TGDS, TOP2B

Column: ADVS-8-2101458-s013.xlsx-S_Table_8_3_GSE21032-Unnamed_479
Caption: Supporting Table 8.3  Click here for additional data file
Genes (54): ABCG1, ABL2, AGPAT1, AMOTL1, CDC7, COL12A1, COL6A2, CPSF3, CYRIA, DNAH14, DNAI1, EBF3, EHD2, EIF3B, EMB, ENC1, FABP3, FAM120AOS, FILIP1L, HJURP, HMGN2, HMGN5, HOXA5, IFIT5, KANK2, KRT27, LYRM9, MARCKSL1, MED13L, MTURN, NISCH, OCA2, PABPC3, PAM, PCDH9, PHF5A, PKMYT1, POLR2L, PPP4R2, PRKACB, PSAP, RAD54L, RDH16, SDR16C5, SH3D19, SLC31A1, SOCS1, TGFBR1, TMEM71, TNIP1, TRAF3IP3, VCAM1, ZBP1, ZNF629

Column: ADVS-8-2101458-s013.xlsx-S_Table_8_3_GSE21032-Unnamed_480
Caption: Supporting Table 8.3  Click here for additional data file
Genes (55): ABHD4, ACTN4, AHCTF1, ARHGAP5, ASPM, ATAD5, AUH, CDH5, CDH6, CDKN1C, CNKSR3, COX7A2L, CSTF3, DNAJB14, DYNLL1, EIF3C, FABP2, FABP4, FBXO45, FKBP5, GALNT17, GOLGA7B, HSPA4, LAMB3, LMOD1, LPIN2, LTV1, MATN2, MBNL2, MELK, MORN2, MTURN, NDUFS2, NLK, NR2F2, NRAP, OSMR, PAIP1, PCGF2, POLR2E, PRSS16, PSMD2, PTGS2, RNF19A, SATB1, SGSH, SNRK, SSBP1, STAB2, STYX, TACC2, TCIM, TCL1A, TPRKB, ZCCHC14

Column: ADVS-8-2101458-s013.xlsx-S_Table_8_3_GSE21032-Unnamed_481
Caption: Supporting Table 8.3  Click here for additional data file
Genes (56): ABLIM1, ANXA2, ARF3, ARHGAP20, ASNSD1, ATP5MG, ATP6V1E1, AVPR1A, BAX, BSG, CAP2, CBL, CCDC30, CCN2, CD38, CNOT6L, COL7A1, COPA, CYCS, DHRS11, EGR3, EIF3D, FARP1, FBXO4, FTH1, GFI1B, H2AC16, HOMER2, HSPA1B, IGF2BP2, IGSF3, ITSN2, KIF21A, MACIR, MICAL2, MINPP1, MLYCD, MMRN2, NFKB2, NKX2-8, NNMT, PAWR, PBX3, PFDN4, PFKFB3, RAMP3, RGS20, SGO2, SLC10A2, SLC2A12, SYBU, TGS1, TIMCC, TMEM88, TPSB2, VASP

Column: ADVS-8-2101458-s013.xlsx-S_Table_8_3_GSE21032-Unnamed_482
Caption: Supporting Table 8.3  Click here for additional data file
Genes (53): ACTR3, AP4M1, AURKB, CBLB, CDK19, CLEC7A, CPOX, CRYL1, CSF3, DLD, DNAAF9, DUSP10, EIF3F, EXT1, FSD1L, FUCA1, FXYD2, GINS2, HBB, KIF2A, LNX1, LYZ, MAMLD1, MAP3K1, MDM2, N4BP2L1, NET1, NGF, NUF2, NXF2, OBI1, PDXK, PKD1, PLPP1, POLR1C, PTDSS1, RAB42, RAB6B, RAF1, RAVER2, RGS1, SERPINE2, SFXN2, SHMT2, SNTB2, TIAM1, TRIP4, UNG, USP16, ZFP36L1, ZFP36L2, ZHX3, ZYX

Column: ADVS-8-2101458-s013.xlsx-S_Table_8_3_GSE21032-Unnamed_483
Caption: Supporting Table 8.3  Click here for additional data file
Genes (53): AMPD3, ANK2, ARL4C, ART1, ASPH, AZI2, CDC23, CLDN5, CRIM1, DCAF8, DRAM1, DZIP1, EIF3G, ELOVL5, ERGIC3, FANCL, FBXW11, FIBIN, GASK1B, HDAC9, HES1, HHAT, KLK11, KRT13, LYRM1, MBOAT7, MDM2, MED24, MFAP2, MFAP4, MGST3, MTPN, NASP, NFE2L1, NRP1, NUP85, PCOLCE2, PER2, PRDM2, QPCT, RCAN1, RPL6, RRS1, RTCB, SERPINE2, SLC2A13, SOCS5, TAF2, TAMM41, TLCD4, TMEM255A, URI1, WWC2

Column: ADVS-8-2101458-s013.xlsx-S_Table_8_3_GSE21032-Unnamed_484
Caption: Supporting Table 8.3  Click here for additional data file
Genes (52): ABCC3, ACYP2, ANKRD1, ANKRD22, C22orf15, CASP3, CREBBP, CST2, CTSF, CYB5R3, DAW1, DCP2, EIF3H, FAU, FIG4, FPGT, FSCB, GAS2L1, GJB1, GPRASP2, HAS2, HMG20B, HSPA2, HUS1, IAH1, IKZF1, JTB, KIFC3, LEKR1, LZTFL1, MAP2K4, NAA30, NAPA, NDUFAB1, NDUFB11, NEURL1, PHB1, PRR11, PTMS, RASA4, RHEX, SHMT1, SMAD6, SNX5, SOS2, SQOR, TAGLN3, TFE3, TKT, TM9SF4, TOX, TSPAN13

Column: ADVS-8-2101458-s013.xlsx-S_Table_8_3_GSE21032-Unnamed_485
Caption: Supporting Table 8.3  Click here for additional data file
Genes (50): ABCB1, ACSL3, APPL1, ATF5, ATP6V1A, CD226, CINP, CUL1, EGR4, EIF3I, ENSA, EREG, FBLN1, FGFR1OP2, FUT4, GNG12, GSTP1, GULP1, HASPIN, HLA-DRA, IRX2, ITM2C, LMX1B, LPGAT1, LY75, MAN2C1, MATN3, MPZL2, MRPS22, MTRF1, NDUFS4, NEMP1, NSMAF, PITPNM1, PNRC1, POGLUT3, PPP2CA, PQBP1, PRKCQ, PTS, PURB, RPL29, SLCO2A1, SPC24, SS18L1, ST3GAL1, SUPT16H, THY1, TNFRSF14, TRMT10A

Column: ADVS-8-2101458-s013.xlsx-S_Table_8_3_GSE21032-Unnamed_486
Caption: Supporting Table 8.3  Click here for additional data file
Genes (51): ACTG2, ACVR1, AGO2, AHR, ANGPT1, BAIAP2, CALR, CDC25C, CPXM1, CRISPLD2, CYP4V2, DDX59, DNAJB6, EGR2, EIF3J, EPS15L1, FAM107B, FCGR2A, FERMT2, GABRG2, GAPDH, GHRHR, GSG1, H2AZ1, HBEGF, HIVEP1, IFI44L, LRRC1, MED12, NUAK2, NUSAP1, PPAN, PRMT5, PRODH2, PSMB10, PTGR1, PTX3, RABIF, RIPK2, RTEL1, SLC14A2, SLC9A6, SOX4, SPHK2, STAT1, TMEM154, TNRC6B, TRAF5, VWCE, YBX1, ZNF354A

Column: ADVS-8-2101458-s013.xlsx-S_Table_8_3_GSE21032-Unnamed_487
Caption: Supporting Table 8.3  Click here for additional data file
Genes (49): ANXA7, AP1S3, ARHGEF10, ASAH1, B4GALT4, C5orf15, CBX7, CDC16, CLEC4G, CLIC4, COL5A1, CPEB4, CXCL16, DDX39B, EPCAM, ERAP1, FBN2, FOLR2, HMGXB4, INTS9, KRT6B, LEF1, MCPH1, MTMR6, MYH10, NAA15, NASP, NDUFV2, PGK1, PIGT, PPHLN1, PPP1R12A, PSMD5, PTGR1, RALGAPB, SCPEP1, SDHB, SNAPC5, SPI1, TJP2, TLE4, TLK1, TMT1A, TRMT5, VPS72, VTA1, YBX3, ZNF106, ZNF217

Column: ADVS-8-2101458-s013.xlsx-S_Table_8_3_GSE21032-Unnamed_488
Caption: Supporting Table 8.3  Click here for additional data file
Genes (49): ALDH3A2, AP1G2, AP1S2, AP2B1, APOE, AUH, B4GALT3, CD274, CEP76, CTTNBP2NL, DUSP14, ENPEP, EPB41L2, FASTKD2, FGF2, FGFR1, H2AZ2, HDAC11, HDC, HRAS, IGL, KCNH2, KIF20A, KRT4, KYNU, LY75, MCUB, MPC2, MTMR12, NAPG, NKD2, NLN, POLR3K, PSMC1, PTX3, PWWP3B, RDX, REST, RGP1, RIPOR3, SLC2A12, SMARCC2, SPP1, TAF9, TEAD1, TMCO1, TOP2B, USP32, ZNF143

Column: ADVS-8-2101458-s013.xlsx-S_Table_8_3_GSE21032-Unnamed_489
Caption: Supporting Table 8.3  Click here for additional data file
Genes (50): ACOX2, ALDOA, AP1M1, AQP3, ARHGAP6, ATXN1, B3GALNT1, B4GALT2, BLVRB, BRD2, CEBPD, CENPK, CHPF2, CITED2, COA3, COLGALT2, CYP4F2, DLL1, DYNC1I2, EIF2AK3, ENTREP1, EPHB3, GCAT, GNG2, GOLGA7, GSDMD, HOXA10, HVCN1, ITPKC, LRRFIP1, MAP7D3, MCL1, NANOS1, NEFL, PDCD1LG2, PIK3R3, PPIF, PPP1R15A, PTPRG, RAI2, RBFOX1, SELENOP, SIRT3, SMURF2, TCERG1, TLR4, TMEM184B, TTC33, VOPP1, ZDHHC14

Column: ADVS-8-2101458-s013.xlsx-S_Table_8_3_GSE21032-Unnamed_490
Caption: Supporting Table 8.3  Click here for additional data file
Genes (50): ABCC5, ABHD17B, AGGF1, AKAP17A, ATP6V0E1, BCL10, BMPER, CCNF, COL4A1, COX17, CTTN, FGF22, FGL2, FTSJ1, FUT9, GALNT12, GALT, GPAA1, H3-3A, HAPLN4, ITGA8, KIAA0513, KIF1C, KPNA1, KRT75, KRT8, MECP2, MID1, MRPL45, OLR1, PCYT1A, PFDN5, PRMT3, PSAT1, RSAD2, RUSC2, SCARB1, SELENOH, SERPINB8, SH3D19, SLAMF1, SLC7A8, SNRPD1, TENT5A, THRA, TMEM243, TPRG1L, UNC79, WSCD1, ZMYM3
